Paper: PMC8812276
Source: Rummagene, which extracts columns of genes from supplementary tables. Genes are given as human symbols even where the study used another organism, and not in the table's order.

Column: fcvm-08-643958.nxml--Unnamed_0
Caption: the highest interaction degrees were identified, including 11 upregulated genes and four downregulated genes (**Table 4**)  Top 15 hub genes with the highest interaction degrees in protein–protein interaction (PPI) network analysisUpregulated genesIL-6CXCL8TLR4STAT1IL-1BCXCL10ICAM1JUNCCL5CCL2CD44Downregulated genesCDK1UBE2CCDC20AURKB
Genes (14): AURKB CCL2 CCL5 CD44 CDC20 CDK1 CXCL10 CXCL8 ICAM1 IL6 JUN STAT1 TLR4 UBE2C
